Paper: PMC12614553
Source: Rummagene, which extracts columns of genes from supplementary tables. Genes are given as human symbols even where the study used another organism, and not in the table's order.

Column: pone.0336451.s001.csv--gene_symbol
Genes (681): ABCC1, ABCD1, ABL1, ABL2, ACAD9, ACE, ACE2, ACHE, ACO1, ACTB, ADIPOQ, ADNP2, ADORA1, AGER, AGO1, AGO3, AGO4, AGT, AGTR1, AHR, AIFM1, AIFM2, AKR1A1, AKR1B1, AKR1C1, AKT1, ALAD, ALB, ALDH2, ALDH3B1, ALOX5, AMPH, ANXA5, APC, APEX1, APOA1, APOB, APOD, APOE, APP, AR, ARHGDIA, ARRB1, ARRB2, ATF2, ATF4, ATG4D, ATM, ATP5F1B, ATR, BACE1, BACH1, BACH2, BAD, BAK1, BAX, BCL2, BCL2L1, BCL2L11, BCS1L, BDNF, BECN1, BMI1, BMP1, BMP2, BMP4, BMP6, BNIP3, BRAF, BRCA1, BRF2, CALU, CAMK2A, CAMK2G, CAPN2, CAPNS1, CAPRIN1, CASK, CASP3, CASP7, CASP8, CASP9, CAT, CAV1, CBS, CBX2, CBX4, CBX6, CBX8, CCL2, CCNA2, CCNT1, CCR1, CCS, CD36, CD47, CDC20, CDC25A, CDC25C, CDC37, CDH11, CDH2, CDH3, CDK10, CDK4, CDK6, CDK9, CDKN1A, CDKN1C, CDKN2A, CDKN2B, CDKN2C, CDKN2D, CDKN3, CERKL, CFH, CFTR, CHEK2, CHKA, CHUK, CLIC1, CLU, COL2A1, COMT, COX5A, CP, CPE, CREB1, CRP, CRYAB, CSNK1G2, CTNNA1, CTNNB1, CTSD, CTSL, CTTN, CUL3, CUX1, CXCL8, CYBA, CYBB, CYCS, CYGB, CYP1A1, CYP1B1, CYP2E1, DAPK1, DAXX, DCD, DCTN2, DDIT3, DDR1, DDR2, DFFB, DHCR24, DNM1L, DNPH1, DST, DUSP1, DYNLL1, E2F1, E2F2, E2F3, ECSIT, EDN1, EED, EEF1A1, EFNA4, EGFR, EIF2AK3, EIF2S1, EIF5A, ELK1, ENC1, ENDOG, EPHX1, EPO, ERBB2, ERBB4, ERCC2, ERCC5, ERCC6, ERMP1, ESR1, ETS1, ETS2, ETV3, EXOC6, EZH2, EZR, F2R, FAM120A, FAS, FASTK, FECH, FGF7, FGFR1, FMO1, FN1, FOS, FOSB, FOSL1, FOXC1, FOXM1, FOXO1, FOXO3, FOXO4, FTL, FXN, G6PD, GAK, GAPDH, GCK, GCLC, GCLM, GDF15, GGT1, GLO1, GLRX, GLRX2, GNAS, GNB1, GNB2, GPT, GPX1, GPX2, GPX3, GPX4, GPX7, GPX8, GSK3B, GSR, GSS, GSTA1, GSTA2, GSTA4, GSTM1, GSTM2, GSTM3, GSTM4, GSTM5, GSTO1, GSTP1, GSTT1, GSTT2, GSTZ1, GTF2B, H2AB1, H2AC14, H2AC18, H2AC19, H2AC20, H2AC4, H2AC6, H2AC7, H2AC8, H2AJ, H2AX, H2AZ2, H2BC1, H2BC10, H2BC11, H2BC12, H2BC12L, H2BC13, H2BC14, H2BC15, H2BC17, H2BC21, H2BC26, H2BC3, H2BC4, H2BC5, H2BC6, H2BC7, H2BC8, H2BC9, H3-3A, H3-3B, H3C1, H3C10, H3C11, H3C12, H3C13, H3C14, H3C15, H3C2, H3C3, H3C4, H3C6, H3C7, H3C8, H4C1, H4C11, H4C12, H4C13, H4C14, H4C15, H4C16, H4C2, H4C3, H4C4, H4C5, H4C6, H4C8, H4C9, H6PD, HBB, HBEGF, HBG2, HDAC1, HDAC2, HFE, HGF, HGFAC, HIF1A, HINT1, HLA-C, HMGA1, HMGB1, HMOX1, HMOX2, HP, HSP90AA1, HSPA13, HSPA1A, HSPA1B, HSPA2, HSPA4, HSPA5, HSPA8, HSPA9, HSPB1, HSPD1, HTT, HYOU1, ICAM1, ID1, IER3, IFNB1, IFNG, IGF1, IGF1R, IGFBP2, IGFBP7, IL10, IL18, IL1B, IL3, IL6, IL6ST, IL9, INS, IRS1, ITGA5, ITGA6, ITGA7, ITGAL, ITGB4, ITGB5, ITGB6, ITSN1, JAK2, JUN, JUNB, JUND, KDM6B, KEAP1, KL, KRAS, LCAT, LEP, LMNA, LONP1, LOXL4, LRRK2, LTF, LYN, MAOA, MAOB, MAP2K1, MAP2K3, MAP2K4, MAP2K6, MAP2K7, MAP3K5, MAP4K4, MAPK1, MAPK10, MAPK11, MAPK14, MAPK3, MAPK8, MAPK9, MAPKAPK2, MAPKAPK3, MAPKAPK5, MAPT, MARCKSL1, MARK3, MAVS, MB, MCL1, MCM4, MDM2, MDM4, MGST1, MICB, MINK1, MLH1, MMP1, MMP11, MMP2, MMP9, MOV10, MPO, MSRA, MSRB1, MSRB2, MT1X, MTHFR, MTOR, MUTYH, MYBL2, MYC, MYLK, NAMPT, NDRG1, NDUFAF1, NDUFAF2, NDUFS4, NEIL1, NF2, NFATC1, NFE2L1, NFE2L2, NFIX, NFKB1, NFKBIA, NGB, NLRP3, NLRX1, NME2, NOL3, NOS1, NOS2, NOS3, NOX1, NOX3, NOX4, NOX5, NPPB, NQO1, NR2C2, NR2F6, NR3C1, NR4A2, NRF1, NTHL1, NUDT1, OAT, OGDH, OGG1, OLR1, OSER1, OSGIN1, OSGIN2, OXR1, OXSR1, P4HB, PAIP1, PARK7, PARP1, PCNA, PDLIM4, PEPD, PGAM1, PHB1, PHC1, PHC2, PHC3, PIK3CA, PIK3CG, PIK3R2, PINK1, PKD1, PLA2G2A, PLA2G6, PLA2G7, PLAU, PLCG1, PLCG2, PML, POLD1, POLG, PON1, PON2, PON3, PPARA, PPARG, PPARGC1A, PPIA, PPIF, PPP1CA, PPP1R8, PPP3CA, PPP5C, PRDX1, PRDX2, PRDX3, PRDX4, PRDX5, PRDX6, PRKAA1, PRKAA2, PRKCA, PRKCB, PRKCD, PRKCE, PRKCG, PRKCZ, PRKD1, PRKD2, PRKN, PRNP, PSEN1, PTEN, PTGS1, PTGS2, PYCR1, QSOX1, RAC1, RAF1, RARB, RB1, RBBP4, RBBP7, RBL2, RCAN1, REL, RELA, REN, RETN, RING1, RNF112, RNF2, RNH1, RPA1, RPL13A, RPS27A, RPS6KA1, RPS6KA5, RXRB, S100A1, SCARA3, SCMH1, SELE, SELENBP1, SELENON, SELENOP, SELENOT, SENP3, SERPINE1, SERPINF1, SESN1, SESN2, SF1, SFPQ, SGK1, SHC1, SIGMAR1, SIRT1, SIRT2, SIRT3, SIRT6, SLC11A2, SLC17A5, SLC1A1, SLC25A27, SLC2A1, SLC4A11, SLC7A11, SLC7A5, SMAD1, SMAD3, SMAD4, SNCA, SOD1, SOD2, SOD3, SP1, SP2, SPINT2, SPRY2, SQSTM1, SRC, SREBF1, SRF, SRXN1, STAT3, STAT6, STING1, STK24, STK4, STUB1, SUV39H1, SUZ12, SYK, SYP, SZT2, TADA3, TANK, TARDBP, TAT, TCEA1, TCF3, TERF1, TERF2, TERF2IP, TERT, TF, TFAM, TFDP1, TFDP2, TFRC, TGFB1, THBD, TIMP1, TIPE1, TJP1, TLR4, TMEM161A, TNF, TNFRSF1A, TNFRSF1B, TNIK, TNRC6A, TNRC6B, TNRC6C, TOMM70, TP53, TPP1, TRAF2, TRAF3, TRAF6, TRPM2, TSC2, TSG101, TSPAN31, TUBA1B, TUG1, TXN, TXN2, TXNIP, TXNRD1, TXNRD2, UBA52, UBB, UBC, UBE2A, UCP2, UCP3, UGT1A6, URM1, USP9X, VCAM1, VEGFA, VIM, VKORC1L1, VNN1, VWF, XBP1, XDH, XRCC1, XRCC3, YBX3, YWHAG, YWHAH, YWHAQ, ZNF91, ZYX

Column: pone.0336451.s002.csv--mRNA
Genes (7): ADIPOQ, CDH2, CDKN2A, CYBB, IL18, IL6, SELE

Column: pone.0336451.s002.csv--TF
Genes (26): AR, CEBPA, CEBPB, CTCF, EGR1, EP300, ERG, FOS, FOSL2, FOXA1, FOXA2, HNF4A, HOXB13, HSF1, JUN, JUND, KMT2A, MAFK, MYC, RAD21, RELA, RUNX1, SMC3, SPI1, STAG1, STAT3

Column: pone.0336451.s003.csv--miRNA
Genes (6): CAV1, CDH2, CDKN2A, CYBB, EGFR, IL6
